Gene lists read by software from the paper's tables and supplementary files (Rummagene). Names were converted to human gene symbols, whatever the organism studied; row order is not kept.

Genes (11): ALB FAH GAPDH HMBS HNF1B HNF4A LGR5 RPS19 TF TTR YWHAZ
Column: JCMM-26-4949.nxml--Gene
Caption: phosphate buffered formaldehyde (PFA) with 0.1% (w/v) eosin for 1 h and embedded in **2**  Antibody information for immunofluorescent stainingK19ALBHNF4AKi‐67ZO‐1K18MDR1

Genes (6): ALB FAH HNF1B LGR5 TF TTR
Column: JCMM-26-4949-s001.docx-0-Marker
Caption: 1% (v/v) primocin (Invitrogen). For an overview of the medium composition please see Table **S2**  Table S1 –S2 Figure S1  Click here for additional data file

Paper: PMC9549510
